Gene lists read by software from the paper's tables and supplementary files (Rummagene). Names were converted to human gene symbols, whatever the organism studied; row order is not kept.

Genes (1710): RIF1, GID4, TASOR2, TIMCC, RRP36, STX7, FSAF1, PRKCSH, LRP4, NUF2, NUTF2, ECE2, ALDOA, SH3GLB1, SLIRP, TEP1, NLN, ARB2A, GSTO1, FADS1, SLC75A1, ANKRD26, GPATCH11, SREK1, ING4, NDUFB11, BARD1, MTIF3, IFT81, USP25, VPS4A, SCARB2, ATP6V0A1, GLYR1, PMFBP1, VCL, JMY, SLC39A3, ALKBH7, PQBP1, CDH26, ATXN3, FLOT2, UPRT, PNRC1, ERLIN2, CARF, LATS1, RNF31, TBC1D13, VRK3, RFC5, SLC22A7, SAR1B, ANTKMT, OTOA, IGF1R, LIMA1, PIN4, SMUG1, MSANTD2, PIP5K1A, REV3L, MARCHF7, ARHGDIA, DHX35, STAM2, STARD8, FNBP1L, BBS9, EEF2K, PPP1R8, NME3, ABTB1, DCAF5, SMARCC2, ABCC11, RAB2B, CYP2U1, CAPN3, RNF138, SCLT1, NUP205, SRP54, RTCB, G6PC3, TERF1, RHOBTB1, HRH3, GPR107, GOLGA1, AIFM2, WASF3, SNU13, GARIN5A, ACD, TOM1, MRPL2, ITPR2, TAF1, AGPS, NDUFS6, LRSAM1, INTS13, ANOS1, ATXN1, MPDZ, NHP2, JUND, NDUFS7, KHDC4, ZNF263, HSPBP1, RANGAP1, HHAT, SLC4A4, DICER1, PSPN, CBX1, PTOV1, USO1, ELP3, SNX24, KLC1, PCDHB12, SRSF7, SNX25, REX1BD, EDEM3, MLLT10, DNAAF9, MTERF1, HMGXB4, KLHL24, TMEM87A, PEMT, ZNF821, MAP2K2, WDR55, TNPO3, KLHL13, PROSER1, LIPA, MRPS9, KDM7A, IFT43, CNTN1, TBC1D19, VHL, HM13, EP300, RANGRF, TMED7, SPTBN5, ZNF638, ENSA, PEX12, PLA2G4A, XPO4, RIC8B, TRPM7, ZNF428, TSPAN32, DNMT1, SLC25A38, SCHIP1, MYO5C, SNTG1, WDR35, FCF1, SLC16A8, AKAP8L, DMTF1, ZNF710, MEGF10, MMAB, TMEM87B, RAB17, SF3B1, ESS2, EMC3, TNPO2, CUTA, RBM18, OS9, SETD9, RNF4, KLHDC3, PREX2, CTBS, MCAT, PIK3R2, MISP3, UQCRC1, HAUS1, PIH1D1, DSE, SERGEF, KDM4C, FXYD4, MDK, TXNDC11, MAT2B, FUOM, LRCH2, SERP2, POLR1B, ASXL2, EPN1, EIF5A, ZNF189, MALSU1, NONO, GPATCH2L, C1GALT1, GOSR1, ZNF384, CLN6, BUD13, SEC61G, SBDS, BHLHE40, GPR75, ZFP36, DPM2, CASP8AP2, CHSY1, RANBP9, DOHH, UNC5B, NAA10, PHF20L1, JAK2, TXN, ZMIZ1, TNNT1, PYROXD1, PNKP, PRKAA1, NCAPD3, PRDM4, MYL7, PRDM5, NAPRT, PHC1, SMAD7, NR3C2, EIF3B, GAMT, TBC1D5, ZNF92, UFL1, ELOB, B4GALT7, ATAT1, TRIM7, ZNF182, DNAJC17, CIAO3, MINDY2, RASA2, ZNF644, GTF3A, PPAN, CPNE6, RRP15, USP21, ZNF776, OGG1, TMEM161A, POMGNT1, IDH3B, PEX1, RTN4IP1, TNFRSF19, SLC5A9, ACAP3, BOD1L1, PUM2, SYNE1, MAP3K8, FEM1C, NDUFS8, ADGRE5, KPNA6, SBF2, ABCB9, FAHD2A, PRUNE2, CAPNS1, NDUFB2, SLC25A11, DR1, HIF1A, ITGB8, RORA, ARID1B, HERC4, ALX3, GTF2F1, RAB21, PPIE, MREG, CANX, NPAS1, EIF4G2, TBC1D23, CHMP7, VPS18, GOLGA4, SLA2, TLE5, MOB1A, SDE2, NDUFA8, ACKR4, ITM2B, RAB1A, AGBL3, RNF113A, RBM27, HINT2, HPS5, LRIG3, FNDC3B, NT5C3B, AASS, SMARCA5, SCYL1, ZNF264, KIF22, ATP6V0B, ATG4D, N4BP2, MPG, TMPO, UEVLD, DDX6, KRIT1, BTBD7, TMEM267, YIPF2, FPGS, BCLAF1, CAMK1, TAF1B, GABPB1, TNPO1, HAGHL, PANK3, ITCH, PTPN18, TIMM17B, PMM1, PKLR, ZNF532, IFT27, FBXO36, CCNG2, ALDH1L2, BORA, SRM, AGAP3, EVC, SHPRH, TRIP11, PIK3C2A, RCOR3, CDC14B, EIF4H, JKAMP, DCAF7, CSGALNACT1, COASY, SPEN, GFUS, SOD1, PIGU, INTS2, SRBD1, PSMB7, NEK1, OAS3, ASIC4, SLC27A5, FTO, DTX1, MLXIPL, GNAZ, UQCR11, TM7SF2, DESI2, SNX1, USP10, HACL2, RABAC1, MYDGF, ACVR1, PRCC, OSBPL3, IDH3G, MAP4K5, ZNF436, ZBTB17, ATOSB, ATP11A, RNF126, FSIP1, TPGS1, ADAP1, ABHD12, LLGL1, MPND, RPAP1, SLC66A1, SCRN2, NPHP3, PALS2, TCF25, FAM199X, SPATA25, WDR24, SLC35H1, CCDC47, TMF1, POT1, ERCC1, BLTP3A, MOSPD2, EIF3D, TRAPPC8, EPB41L5, GMPPA, XYLT2, WDR13, DOCK11, PHF5A, RABEPK, CUL4A, FRG1, MRPS15, BRD8, PCDH10, COX7B, ARMC7, MRPS26, SBNO1, MED1, SOS1, FLOT1, EIF2AK2, APOC3, GALNT3, CCDC93, APH1B, IRF2BPL, NDST1, RMND5B, MRPL27, PSMB1, SNX16, IMPA1, LMAN1, CCNT1, PSMC5, PNMT, CEP85L, TNFAIP6, TIGAR, PMM2, COPZ1, RAB10, SLC25A28, PPP6R1, CEMIP2, LGALS2, NLE1, FCHO2, ZNF37A, MACF1, PCGF6, CEP85, KDELR1, BLMH, CERT1, SNRNP200, MEGF8, NSMAF, MISP, UBE2D1, TMEM97, F12, SLC71A1, STK4, RNF13, BRAT1, RSBN1, CBL, SPRY2, BFAR, KATNBL1, OSBPL9, GTF3C1, LRRC59, GORAB, DIS3, HSF2, IFT57, GCLM, KCNC4, RAB3GAP2, OSBPL8, CRKL, NPEPPS, DMAC1, NGLY1, MBNL3, HSD17B4, IMP4, ZFP14, KDELR3, ETFB, CHCHD5, CPNE8, AFF4, RAF1, PIBF1, CDKL2, YME1L1, OPN1SW, PLS1, UPK3A, NDUFB9, ATP8B2, NQO2, SLC35D1, SLC35A3, FAM13B, TATDN2, NSDHL, GPC4, ASGR1, UNC50, SEC24D, ASAP1, USP45, DYNC2I1, NIPA2, VILL, CEP192, FAM76B, SCP2, RDH10, ETV3, MCCC2, ARSA, ACIN1, PDE3B, FER, ZC3H7B, BCL10, DPM1, DBR1, RCN2, PNPLA8, SMYD5, RWDD3, PTPA, INPP5A, SLC39A5, EEA1, RBX1, LBR, IGDCC4, TDG, GUCY2D, PAFAH1B3, PAN3, RLF, ERG28, XRN2, MRPS2, CLIP4, SNX13, PROX1, NUCB1, SYNGR4, PLA2G2D, PAPOLG, KIF2A, INCENP, UBA6, QPCTL, GRAMD1A, MMACHC, TTC5, PES1, CNOT6L, PPP1R7, ATG101, RIC1, MARCHF9, HEATR6, NIPSNAP3A, HIVEP1, KIF20A, LAMP2, ST3GAL3, SNRPB, ESCO1, UROD, THYN1, EXD2, PRKCA, ASIC1, INTS6, NCAPH2, CD72, ZDHHC7, KCNN1, SURF2, AQR, TRMT13, TTF2, PCDHB2, MRPL47, NOPCHAP1, DUSP11, SLC35B3, TBC1D8B, PTGES2, RBM41, ARPC5L, MCM9, GABPA, CPNE3, MTMR1, CALCRL, PHACTR2, POLRMT, PTCD1, PNPT1, ZNF614, MPDU1, SPG11, ADRA1A, PIGL, POMZP3, ABHD17B, DDA1, LCA5, BRPF3, NIFK, BDP1, TMTC1, KPNA3, GPN3, DIDO1, SOX21, RNF19A, KLHDC4, DGUOK, SELENOO, PNKD, VAX2, BNIP1, UBA2, TXNL4B, HAUS2, AADAT, BLTP1, BLTP3B, RCL1, ELOVL5, TKFC, SMNDC1, LPAR2, FMN2, ATP5PF, ADNP2, PLSCR4, NDUFC2, LOX, CD46, DHX29, SASS6, ARFGAP1, ATAD2B, NUP153, BHLHE41, PDCL, TPI1, WDR74, ARHGAP17, DPF1, KANSL1, MCU, BUB3, ARHGEF39, RPP38, KIF16B, GTF2IRD1, SMURF2, ERRFI1, DRD4, PARK7, SGK1, ILDR2, ABHD5, PIGQ, TMEM106B, GPS2, MED21, F3, PI4KB, PCDHB4, ILKAP, FBXO44, ZNF175, GRIN3B, FBXL3, HABP4, TIMM8A, TLE6, MRPL37, CSNK1A1, GSTCD, CAPN1, TEX29, ABL1, INSIG2, ROGDI, ERF, SOBP, RCOR1, CBLB, SF3A1, STK16, HDAC5, TMEM9, ARID5B, MAP1LC3A, SH3YL1, MCM8, SS18L2, PRRG1, CHMP2B, SH3BP4, TSLIG3C, BMP8B, TIMM50, UBE2S, SH3BGRL3, TIFA, GHRL, ZNF45, TACO1, SH3GL1, WFDC2, MEGF9, RECK, UNC45A, SNX4, ADRM1, KLF9, USPL1, YEATS4, ARMC5, GSTZ1, PER3, ECHS1, COX6B1, PLOD2, NSD3, VCAN, TAF4, TOMM22, MAP4K3, LENG1, UBALD1, APIP, BET1, CDK11A, COG3, ARMC1, GTF2B, PCDHB15, ZMAT2, GMPR2, DNAJC11, CFP, FKBP8, TSPAN17, PTPRE, GAPDH, CREBZF, PKD2L2, CLK1, MPV17, SUGP1, PLAGL1, NOVA1, SMAD5, TUT7, PRKCZ, FBXL15, RAP2C, ATP13A3, CTH, TIMM10, CILK1, MRPL28, CDH11, DDX18, ERP29, MTERF3, ARMC6, TXLNG, TBC1D32, CDK2AP1, KATNIP, MMAA, B4GALT4, SLC27A1, LIMD2, ELMO2, PDE10A, MYH9, CCDC146, POLR2E, DELE1, SCAF4, TRNT1, ATP5MJ, SNX21, EXOC4, MBTD1, MBIP, TELO2, SCAMP3, NUDC, NARS2, METTL14, NUMB, CEP131, GLI2, SUMF2, ERCC2, TNKS2, GCFC2, MAP3K7, EIF2AK4, NT5C2, NCOA2, MSH6, REEP2, PCNX4, UBR4, KLHL22, ZCCHC2, PPM1F, ZNF280D, MORN1, TULP3, WDR59, PAICS, BBS2, EEF2KMT, DRG2, KCTD17, RIPPLY1, DST, SEM1, SLC12A6, PPP4C, MMP24, NAT14, NCOA1, DLST, PRELID3A, CHMP4B, SHC2, UBE2A, ZNF629, TIMM10B, SAP130, TMEM115, YPEL3, TGOLN2, TECR, ACTL7B, DDX46, LRRC8A, LNPEP, SLC25A43, KRT7, CD6, LRIG1, DHX15, COPB1, CAPZA1, METTL1, UBA3, CCM2, CCSER2, NPRL3, ALG2, IL7, MATN4, SDSL, MRPL50, VPS8, RPS6KA5, ABITRAM, PGS1, BICD1, POLR2B, AIRIM, DTNBP1, CHKB, SLC66A2, MBNL1, ANKRD27, AP5M1, AGO3, SYNE2, NEDD8, RPS6KB1, HECTD1, PYCR3, KCTD3, ABHD11, YIPF3, PDS5B, ERGIC3, FBXO38, UAP1, KIDINS220, ARHGEF2, MAD1L1, ZNF500, TBC1D12, PDS5A, SCYL2, ZNF639, SSPN, CDH15, ZFC3H1, RBL2, RBM22, CLINT1, EED, TXNL4A, DOCK10, SAXO6, RFC2, IKZF5, MAPK3, SORBS1, ELOF1, HNF1A, CTSD, POLI, LIFR, CTDSPL2, SLC25A51, MIDEAS, GEMIN7, TMPRSS13, ISOC2, CEP162, TAF5, MINK1, CNTRL, DDX54, MOV10L1, RETSAT, ZSWIM6, SLC30A5, DNAJB9, MOB3B, DENND1A, DDX49, PNN, UTS2, TGS1, TAX1BP1, SSBP4, APOOL, KLF10, ME2, FAM135A, PPARD, PARD6B, PRUNE1, ABCA9, FAHD2B, ANAPC15, TP53BP1, PRPF6, JMJD4, DTNB, SULT2B1, PHF12, ACOT8, GNB4, GRK4, LSM4, BRMS1L, SUV39H2, SUPV3L1, MLH1, RXYLT1, CLIP1, SRRM1, DNAJB2, SENP7, TWF1, TSPAN16, ASH1L, COX5B, TRMT10A, EXOC5, OSMR, CPPED1, GOLPH3, TMEM205, CRISPLD1, ZMYM4, IREB2, FBXW2, LAMA3, KHDC1, WRAP53, CACNG1, NSUN5, RRAGC, BRPF1, FAM50A, LONRF1, CCDC136, TTC1, FUZ, RPUSD3, IFIT5, TIMM29, COX7A2, SNX27, KCNA6, MYG1, NCAPD2, CARMIL1, AKR1B1, IRAK1BP1, NDUFB10, POLA2, PBX4, TUT4, AKAP10, DHDDS, SLC39A6, CPEB4, NCOA3, ITPA, HIKESHI, ZNF280C, SARS1, ATP11B, MAPK8IP1, PIKFYVE, AP5S1, RIOK2, MTREX, DCAF17, REN, PCSK1N, RP2, CACNG7, RBBP6, SMC3, SGCE, ZCCHC8, AFG1L, SLC35A5, MTG1, TGDS, INPP5K, ADNP, SENP6, COG6, LTV1, METTL26, ING3, ARHGEF10L, MZT2B, BMAL1, DNMT3B, SLC23A2, MED13L, TBCD, TSLIG2, XRN1, ZNF547, CHMP1A, IKZF4, ZC3H11A, TRAPPC6A, FBXL12, SUV39H1, STXBP3, BIRC6, NOAZFP, PPDPF, CCDC82, PSMA7, TBCK, TWSG1, KDM6A, ZUP1, TLDC2, FANCI, SLC2A8, HACE1, PAK1IP1, UBXN4, NBN, PPP2R1A, MIIP, ZP1, EAF1, UBL3, ARK2N, ASL, FBXO5, SWT1, ZNF426, NDUFA9, USP37, TRAF7, MRPS5, DOCK9, ECT2, SAT2, PLEKHA8, TUT1, AP2S1, THUMPD1, ROMO1, ZCCHC14, CBX5, LRRC27, SEC22C, INVS, DARS2, POLDIP2, CNOT9, DNMT3L, ARFRP1, CA11, CCDC61, KCTD9, AHCTF1, TTPA, EIF3I, PIN1, PLPBP, TOB1, DBNL, NTRK3, NTMT1, CPSF6, WASHC4, FAM193A, TPR, TIMELESS, RNF216, SLC19A2, ERI3, TM9SF3, STRN, LIN7B, PEX16, UBR5, BTAF1, PCSK4, NOP56, ZNF414, PKD2, SP4, DLL3, CA2, CAPRIN1, MLLT1, TBC1D22A, PRPF31, DNAJC13, RSU1, CHRNA3, TMEM8B, GALK2, FAAH, VOPP1, ID2, ATP6V1F, RMND5A, RHBDD2, SEC23IP, VAMP7, AK9, EHBP1, GTF3C5, ZNF275, VPS33A, CENPQ, RAD23B, TFIP11, ESYT2, MIER3, PEX11G, ATP10D, RRN3, BCL2L13, TRMT11, COMMD9, ATG12, NEK9, CTTNBP2, RAB14, B3GAT3, ATOSA, NUP107, NABP2, PCSK5, TSPAN3, AMMECR1, FAM168A, C1orf159, CD164, ATM, MEA1, TAS2R5, NFKBIE, SMAD9, OVOL3, DCK, KRR1, ANGPT1, MRPS18A, PHF6, CYLD, SUSD6, PCID2, UHRF2, ABCC4, BIN3, SGK3, MED17, BABAM1, FBXL4, PMS1, SNRPC, SPTLC1, ZCCHC9, PEX7, IFI6, PRMT1, VPS51, OCEL1, FNDC3A, WDR44, MFAP3, PCNA, G3BP1, TNRC6B, FHL1, MANBAL, IL36RN, SCML4, ORMDL1, WFDC1, THAP3, OBSCN, NUP160, ARFGEF1, PPFIA1, GALNT7, FZR1, SKIL, PSMD10, CPSF3, KISS1R, RBAK, BLOC1S1, NFAT5, PRKAR2A, ZSCAN29, CLCN3, NEDD1, CCNJ, EBP, NPM3, IPMK, NAV1, MAP2K5, HCFC2, HMGA1, GSTM5, LSM7, NCLN, ZNF236, TACC1, ZNF287, PTCD3, TMEM91, ZNF302, ALMS1, ASCC3, PLPP5, HBZ, CHMP2A, ASAP2, PAF1, COP1, RANBP2, POLR1E, RAB30, NINL, TUBE1, UBE3C, CDK13, CHCT1, GLIPR1, ARFGAP2, REEP6, P3H4, EDF1, PFKL, SLC35F5, DNA2, RRM2B, PICALM, HLTF, TARBP2, NARF, TPP2, NADK, TTLL1, TRIM2, FOXP3, RERE, CCDC22, FAT1, MYOF, PROX2, IFT74, EIF2B3, PALB2, LPIN2, WRNIP1, NPRL2, NDUFA1, TAF2, RAP2A, XAB2, PHRF1, SRSF1, COX4I1, BLVRA, RGL1, ATN1, TTC33, KPNB1, PRDX5, BRD1, UBAC2, NTN1, NEK4, ANKEF1, CDC34, ZKSCAN2, TANK, DBP, DDX5, TIMM13, ACAP2, SLC43A1, ATP5F1E, ADISSP, SNX9, FBXO30, SH2B3, CAPN7, PEX6, SIRT6, RHOB, CEP20, SPAG1, TMSB10, NOSIP, PHKG2, CENPC, UBR7, SH3GLB2, FOXO3, TRIM28, APPBP2, ANKRD54, C1orf35, EXOSC5, SAMD8, EPC2, AP4B1, HP1BP3, CLEC11A, SAMM50, RECQL5, BLZF1, RASSF7, KCTD20, ARSB, SEC14L1, USP9X, AZIN1, REV1, TSR3, DOCK7, AHR, ZDHHC6, EVI5, SRFBP1, RETREG3, EXOC6B, KDM3A, RSPH6A, PDZD4, FBXO25, OTUD5, POLK, USP5, ZMYM5, ERP44, DDT, PDPR, SLC71A2, WDR11, CPT1A, PHF3, CBR4, DCTD, KDM3B, OGDH, LIAS, LYST, SNRPA, SS18, PKN2, HSD17B12, PCDHB5, NRP1, COPE, GRAMD4, ARMC8, TRMU, NUP54, PSMB6, RSRC2, CDC5L, PPIL4, ZNF207, TRDMT1, PIK3C3, FAM114A2, ZC3H14, LRP6, NR1I3, NTHL1, TIGD7, GMDS, GALC, MRTO4, KANSL2, SLC15A4, TMEM230, EMD, RNF121, ZXDC, MYC, PFDN2, TBCB, IGSF11, ABCB10, RAB5A, PPWD1, UBE2G1, INO80D, APOA1, RAB22A, GAPDHS, TMEM128, L3HYPDH, DBF4, EDA2R, SRRD, TICRR, FARS2, GRWD1, TNNC2, KLF7, HCFC1R1, CHST8, DNAJC3, GTF3C3, ITIH2, MRPS33, FBXW9, EEFSEC, UBE2M, CNGA4, KIN, POLN, GIPC1, TOR1AIP1, PAG1, STUB1, TUBGCP2, CALCOCO1, CUEDC2, WDR18, USP53, COL20A1, MRPL39, SEC24B, ZBTB1, SMG1, CFAP418, ANXA7, KLHL7, CC2D1A, COMMD2, VWA8, STAG1, LARP1B, ZGRF1, ZNF593, DPY19L4, LACTB2, LAMTOR2, MRRF, RHBDD3, CYP1B1, RAB11FIP2, NOL11, COMMD10, CPEB2, DYNLRB1, RBM42, DCTN3, CSTPP1, UBR2, ACKR3, NPDC1, ECSIT, ACKR2, IYD, TFAM, USP15, NDUFA2, TRMT1L, PLA2G15, VPS9D1, ZC2HC1C, NIN, TPSG1, MTNAP1, KIAA0586, SMCHD1, KHK, PTBP3, TFPT, AP4E1, EMC1, LRCH1, RC3H1, MTDH, UFM1, ZC3H7A, SPHK2, HBQ1, QTRT2, EPRS1, FKBP14, MIGA2, KMT2C, NKTR, TRAF3, SMIM24, TMEM168, SNAPC2, DDX59, SNRPD2, ELF1, CASK, BCL7B, GRIK5, PKM, SIL1, MACROD1, CLTA, WFIKKN1, KSR1, ACTR3, EIF2A, EXOSC7, DDTL, GOSR2, ARID1A, FKBP7, PEBP1, MKLN1, KLHL20, TNNI3, TMEM101, RRP9, MRPL4, STX16, LMNB1, COMMD4, ATP5F1D, FAM32A, ZFAND3, TUSC2, MTRR, ZCCHC17, GCAT, WHAMM, RPUSD1, CLUH, USP16, SPRTN, ITPR3, NUP98, ANKIB1, MRPS12, SFTPD, ZNF430, CLOCK, MRPL24, BTN2A1, TMEM39B, EFTUD2, NMRAL1, SLC25A35, GTF2H3, CTTNBP2NL, HCRTR1, ADCK2, BCAS4, CNFN, SYMPK, U2AF2, MED18, MTAP, TRMT2A, CNOT8, BTBD2, SEL1L, RB1, TRAF2, FAM151B, EMC9, NAA35, LYPLA2, ALG1, PELP1, DDHD2, GORASP2, SLC10A7, CSNK1D, VPS13B, UBL7, SPAG7, BCKDK, URB2, RFXAP, TMEM160, RECQL, WDR3, EXOSC2, RHOT1, MRPL19, UTP23, SUPT20H, OAZ1, AFDN, MATK, DHX9, MTMR3, USP20, MDM2, NDUFB7, RPGR, MYOG, MED4, PNISR, TARS1, PIMREG, MIPOL1, RBM39, CHADL, NSL1
Column: 41598_2020_65916_MOESM8_ESM.xlsx-Blue-Supplementary_Table_S7_Gene_module_assignments_and_correlation_in_CTE_CTE_AD_and_AD
Caption: (GS) for CTE_CTE/AD_AD, module membership (MM), and p-values of all modules in Supplementary Table **S7**  Supplementary Table 7

Genes (1705): SCAMP3, ZNF302, RGL1, TMTC1, CBLB, RIPPLY1, CLUH, STAG1, SLC35A3, RECK, TAF1B, PNN, SMAD9, OBSCN, ERCC1, TRAPPC6A, MACF1, LRIG3, PLPP5, SNX16, PHF20L1, MCCC2, CNTRL, IFT74, GOLGA4, JAK2, CCNG2, NBN, PIGL, IYD, TSPAN16, PHF6, SLC27A5, EPRS1, EMD, BFAR, SRM, SLC43A1, AKR1B1, TNRC6B, RASA2, TMED7, DNAJB9, RFC2, FAM135A, TTC5, TLE5, UBE2D1, NMRAL1, THUMPD1, MED4, SLC66A1, MTG1, ACIN1, NOSIP, BLTP1, CTBS, MINDY2, DDHD2, ATP6V1F, KSR1, FAHD2A, GRAMD1A, PLA2G15, BRMS1L, MRPL2, ACAP2, BCL2L13, UBA3, LRRC27, NDUFC2, MRPL28, TUBE1, GSTO1, MLLT1, ATP11B, HM13, PIK3R2, HECTD1, MTMR3, SLC66A2, QTRT2, TNNC2, EIF2AK2, INTS6, POLRMT, KCNC4, SLC35B3, MAP3K7, RECQL5, BET1, TBCE, MARCHF7, TMEM168, ARHGEF2, NPM3, DTNB, HIF1A, MEGF10, UNC5B, POLI, KIN, GLIPR1, ALMS1, CALCOCO1, TSLIG2, AASS, RMND5B, TIGD7, EP300, USPL1, ZP1, SEC14L1, ANTKMT, CA11, COPB1, FPGS, NOVA1, ABHD12, NPRL3, TNFRSF19, ZNF45, LGALS2, ESCO1, BNIP1, TMEM87A, RSPH6A, CPEB2, HIVEP1, SNX27, NDUFB7, HLTF, CILK1, ZNF264, ASL, ME2, DHX9, MOB1A, IREB2, POLN, KPNA3, COPE, MIDEAS, TPR, EIF4G2, CCSER2, NLN, ZGRF1, EIF3B, TEP1, MYG1, DICER1, SLC75A1, TRDMT1, ACD, MTMR1, MCU, CASP8AP2, ARHGEF39, TPGS1, SERGEF, BIRC6, POLDIP2, LAMTOR2, SLC12A6, CRISPLD1, AIRIM, LIFR, CHMP2A, MPND, NAPRT, AHCTF1, CDC34, HINT2, ANOS1, YIPF3, ANKIB1, GABPB1, SCYL1, PSMA7, MTAP, TOMM22, KIDINS220, BRD1, ERI3, FRG1, ATM, CREBZF, LOX, FNDC3A, MAPK3, KCNN1, SELENOO, POMGNT1, DYNC2I1, PPIE, NADK, SF3A1, ALDOA, KLF7, RAB14, RPS6KA5, DPF1, MLH1, PEX1, MBNL3, ARSB, POT1, CEP162, SAP130, TAX1BP1, ZNF776, DST, COASY, GTF2F1, MRPS5, RBM18, BLZF1, XAB2, POMZP3, LCA5, SS18L2, YIPF2, NFAT5, NDUFB2, KCTD17, DGUOK, EBP, ENSA, TIGAR, POLR2E, UBE2G1, MTIF3, PCDHB12, FAM199X, TBC1D13, NABP2, CENPQ, TARBP2, BCL10, SMYD5, ZNF436, PGS1, TMEM39B, VRK3, TIMM10, CTSD, SLC39A3, TGDS, MAT2B, PSMB7, ATP5F1D, SREK1, ZSWIM6, PKLR, SLC35D1, XRN1, NTHL1, PAF1, RDH10, TRNT1, DENND1A, INPP5K, STX16, SRP54, TMPRSS13, ATP8B2, ZBTB17, PELP1, DDX5, PIGQ, ATP6V0A1, CCDC82, P3H4, SEC24B, CPNE6, CPSF6, UBE2A, ZMYM5, PSMD10, ZUP1, PTBP3, SP4, PPP6R1, B3GAT3, PTCD1, USP5, CD164, PKD2L2, OPN1SW, TRMT10A, EPC2, ANKEF1, ALDH1L2, PSMC5, MAP2K2, SUMF2, SDE2, CARF, DTNBP1, PSMB6, COL20A1, IMPA1, GPR107, NDUFS8, USP9X, TMEM9, FLOT2, TNNT1, APIP, EDEM3, NUTF2, RNF126, DDA1, CSNK1D, DNMT3L, AIFM2, ASIC1, CTTNBP2NL, SPTBN5, MPV17, ATOSA, ALX3, HSD17B4, TPP2, CUTA, RNF31, ZNF593, PAICS, PTPRE, AADAT, UBA2, KLHL7, PPP4C, MMAA, TMEM91, NCAPD3, PPWD1, NR3C2, DMAC1, COG6, MIIP, DCTD, PCSK1N, LRSAM1, RNF216, RPS6KB1, FER, FBXL3, GPC4, UBR7, MTERF3, ECHS1, SNX24, LRRC8A, PSMB1, OCEL1, ZNF428, PMM2, PER3, TERF1, SLC22A7, TAS2R5, ORMDL1, DMTF1, RCN2, BCL7B, RAB3GAP2, RHOBTB1, JUND, COX6B1, PLS1, AZIN1, TTLL1, ARFGAP1, U2AF2, NSMAF, PCID2, TRIM28, SLC2A8, ARMC8, MRPL24, ABCB9, BTBD7, NPAS1, ATP5PF, TKFC, CHCHD5, KDM3A, ABHD11, MYDGF, KDELR1, HACE1, CCDC47, REEP6, RWDD3, OVOL3, RMND5A, HMGXB4, PDPR, AFDN, RAP2A, WDR3, MPDZ, CC2D1A, XRN2, RHOT1, ELMO2, FHL1, SKIL, MPDU1, PKD2, TMF1, POLR1E, QPCTL, NUP205, ABCC4, CEP192, RIF1, SERP2, ATG101, TAF4, MCAT, DLST, TUBGCP2, PRDM5, GSTZ1, DNAJC17, GTF3A, CARMIL1, MAP2K5, HSD17B12, RPAP1, NDUFA2, SH3BP4, DRG2, MTNAP1, DPM2, IFI6, SH3GL1, PHF12, LYPLA2, TMSB10, EMC3, CNOT9, CYP2U1, OSBPL3, AGPS, TRAPPC8, SYNE2, HEATR6, DR1, CANX, TARS1, PRKCZ, CDC14B, CEP85L, SLC25A28, SH3YL1, CEP20, REN, G3BP1, ZNF532, RC3H1, AP4E1, SOX21, KPNA6, VPS8, TRMT1L, OAS3, NCAPD2, KCTD3, RSU1, MRPL37, RERE, MIPOL1, TSLIG3C, IKZF4, TRMT2A, CCDC61, PRPF6, NPHP3, SBDS, MTERF1, IPMK, CDKL2, TTC1, IRAK1BP1, GALNT3, ATP5F1E, POLR2B, DCAF17, ABHD17B, DDX54, BCAS4, SLC25A11, ECSIT, AKAP8L, INTS2, ZNF500, CNFN, GFUS, SWT1, TSPAN17, PTCD3, CDH11, ATP13A3, CNOT8, RSRC2, PIK3C3, MED17, MDM2, WFDC2, SPATA25, SPAG1, ZNF426, F3, PAFAH1B3, HBZ, STK16, ZNF236, TM7SF2, RNF138, TTPA, GTF3C1, ZDHHC6, FOXP3, CRKL, ETFB, GOSR2, PCDH10, SHPRH, PPFIA1, GID4, EHBP1, DDTL, SLC16A8, GRIN3B, SMC3, RRM2B, DRD4, FAHD2B, WDR59, EVI5, LIN7B, TIMELESS, FAM13B, SCHIP1, INPP5A, CUL4A, STAM2, KLHL22, CHCT1, UBL7, SLC71A2, GSTM5, ZNF189, SLC39A6, CLN6, SNRPA, IKZF5, TMEM128, MREG, MACROD1, ROGDI, CEMIP2, COX7A2, RLF, MMACHC, PAK1IP1, EPN1, PCDHB4, DLL3, RBAK, KIF20A, NDUFB11, ST3GAL3, FBXW2, PIK3C2A, LRCH1, RPP38, ZNF710, LPIN2, HAGHL, RIC1, ZNF638, OAZ1, RAB1A, CHST8, PREX2, DDX18, TRAF7, TMEM106B, PRRG1, ECE2, B4GALT7, EIF3D, PEX6, TBC1D22A, IGF1R, UFL1, RRP9, CAMK1, MTREX, BICD1, UBXN4, SMURF2, TMEM161A, TFPT, UTP23, TECR, RAB5A, RAB22A, WDR44, PYCR3, ACAP3, CDH15, BHLHE41, RANBP9, TMEM115, JKAMP, TRMT13, ID2, XYLT2, PDS5B, SMUG1, DNAAF9, SEC24D, BCLAF1, OSBPL8, TFAM, GORAB, METTL1, ITM2B, RAB17, GPS2, SCML4, RPUSD3, COX7B, SBNO1, BCKDK, PROSER1, DTX1, CAPN7, WDR74, DOHH, MRRF, MED13L, ERG28, SLC25A38, TNPO1, MORN1, L3HYPDH, MED18, FCHO2, KCNA6, DESI2, TP53BP1, SMAD7, GORASP2, GMPPA, CNOT6L, RNF113A, INVS, TNPO2, ATP6V0B, TMPO, EIF5A, ATN1, MED21, MRPL50, PSPN, TRMU, RTN4IP1, PPDPF, LBR, MBIP, CYLD, KIF22, MRPL19, TIMM29, APOA1, TXNL4B, NRP1, ZMIZ1, CHADL, EXOSC2, USP10, PEBP1, RBX1, GTF2H3, LIAS, BHLHE40, SAR1B, PIKFYVE, RBBP6, EIF4H, SENP7, MSANTD2, CAPN1, BTBD2, KCTD9, CDK13, TOR1AIP1, PEX7, CHMP4B, NDUFA9, KDM6A, NUP107, SRRM1, PKN2, CBR4, SUSD6, SUV39H1, ING4, TMEM101, TBCB, ZCCHC14, RBM42, PDE3B, OSMR, INCENP, GCAT, KLHL20, ZC3H7B, BLVRA, SUPV3L1, DDX6, NTN1, ITPR2, SNRNP200, RAB30, RNF121, ING3, ZNF280C, RBM27, TSPAN32, TIFA, ATAT1, HMGA1, CCM2, PLEKHA8, FXYD4, HSPBP1, LATS1, RHBDD2, PPP1R8, TRMT11, FAM32A, ELOB, MOB3B, PCNX4, SHC2, MAP3K8, LPAR2, SEC61G, DDX49, AHR, NARS2, PKM, FNDC3B, MRPS33, METTL26, FARS2, MZT2B, SYMPK, MBNL1, LMAN1, VPS51, MTRR, UBE2S, GLYR1, ADRA1A, ERLIN2, SMIM24, COX4I1, TBCK, CLCN3, BRPF3, RHBDD3, NINL, TRIM7, SH2B3, ARK2N, RP2, NFKBIE, FEM1C, SPEN, SLC35A5, CHKB, EMC1, MARCHF9, RIC8B, NSD3, FSIP1, FMN2, ELOF1, FUOM, PLPBP, LIMA1, TXNL4A, ABTB1, CAPZA1, FAM50A, USP21, PDS5A, PPAN, DNAJC13, ETV3, GMPR2, IRF2BPL, DBNL, ARMC7, TMEM230, ATP10D, CLOCK, VPS13B, ZBTB1, ITPR3, DDT, HNF1A, PAN3, VAMP7, CPNE3, PCGF6, CTDSPL2, ARB2A, CLTA, MRPS9, NDUFA1, ERCC2, MFAP3, PRPF31, LTV1, PRCC, ASH1L, ROMO1, CPSF3, PI4KB, MYC, IL36RN, TMEM8B, DOCK10, IFT57, ZNF629, ERP29, PEX12, MYL7, NQO2, WDR18, EIF2A, CCDC136, MTDH, TIMM8A, SPTLC1, SNX1, VCL, COMMD9, N4BP2, FTO, TLE6, STK4, IDH3B, HCRTR1, RBM39, PARD6B, VWA8, TBC1D19, SLC71A1, SRSF7, ITGB8, PRKCA, NLE1, KANSL2, SLC23A2, PTPA, TRIP11, MANBAL, FAM114A2, TACO1, UBR5, IDH3G, KIF2A, SMAD5, CPPED1, DNAJC3, SYNE1, CD72, POLK, PALB2, PIMREG, ITIH2, CSTPP1, SRRD, KISS1R, IFT43, ERGIC3, ATXN1, SRSF1, SF3B1, TIMM13, TSR3, ZNF639, SASS6, NUP153, NTRK3, COP1, EMC9, SNAPC2, PIN1, CSNK1A1, MYOF, ERF, OSBPL9, CIAO3, RNF19A, PAPOLG, TIMM10B, PEX16, SNX4, MDK, TGS1, FBXO44, RCOR3, PCSK5, FBXO36, NDUFB10, PEX11G, ARPC5L, ARMC1, FBXO25, BDP1, RBL2, USP15, SGK1, DBF4, GMDS, UBALD1, VPS9D1, KPNB1, ABL1, SRBD1, ABCA9, AFF4, SLC25A51, SNRPD2, NAT14, MRPL4, PNISR, DARS2, CCDC93, IFT27, PFKL, CHMP1A, BABAM1, PES1, SNRPB, BRPF1, GRWD1, DUSP11, GAPDH, CLINT1, ZNF430, ZNF644, RABAC1, KLHL13, OTOA, ADISSP, ZNF287, CCDC22, UBAC2, AGO3, DPM1, EXOC6B, VOPP1, NEK4, RANGRF, SCAF4, KANSL1, NDUFS6, MRPS18A, UNC45A, NCOA2, LIMD2, TBC1D32, JMJD4, PMS1, ASIC4, ARFGEF1, EAF1, TOM1, RETSAT, MRTO4, CAPNS1, FBXO5, FBXL15, COMMD2, PPP1R7, SPRY2, EXOC4, PNKD, KLHDC3, BUD13, URB2, TBC1D23, ZNF37A, WFIKKN1, BBS9, WHAMM, TTF2, CPEB4, SMARCA5, UBE2M, USP45, ADCK2, TANK, SPAG7, SAMM50, GRK4, ASGR1, REV1, GALC, GCLM, RCL1, TASOR2, MAD1L1, ABCB10, MAPK8IP1, BLOC1S1, MMAB, DBP, GTF2B, SEL1L, SLC10A7, ZNF92, SLC35H1, GOLPH3, HAUS2, TRAF2, BLMH, MIER3, UBL3, TMEM205, EPB41L5, TFIP11, RANGAP1, FUZ, PHKG2, REV3L, BIN3, GPATCH2L, LRCH2, CBX5, RIOK2, RAB10, SCLT1, ZNF547, ASCC3, USP20, CYP1B1, NPRL2, GUCY2D, B4GALT4, PCSK4, BTAF1, RNF13, PPM1F, SCARB2, REEP2, TICRR, PRKCSH, SPHK2, PPP2R1A, CHRNA3, SCYL2, NCAPH2, ITPA, PUM2, HSF2, MRPL27, HP1BP3, NEDD1, KHDC1, OGDH, YPEL3, VPS33A, TDG, AK9, PROX1, ZKSCAN2, FZR1, PIBF1, MYH9, CBL, PMM1, PANK3, IFT81, ZNF207, LRP4, ADNP, VPS18, SAMD8, PCDHB15, ACTR3, ZNF275, SGK3, KIF16B, ACKR3, AP4B1, SS18, SLC25A35, SH3GLB2, MLXIPL, MRPS15, EXD2, TUSC2, SCP2, TUT1, WDR35, KIAA0586, AP5M1, ASAP1, DNAJB2, NPDC1, AMMECR1, AP5S1, ADNP2, APOC3, BBS2, RHOB, CTTNBP2, IL7, RRN3, MRPL47, CBX1, LENG1, TLDC2, ANGPT1, CA2, RASSF7, MPG, TRPM7, GSTCD, UBR2, SDSL, YME1L1, PNMT, STXBP3, NOP56, GCFC2, TNPO3, KDM7A, GNB4, HAUS1, NEK1, PICALM, DCTN3, ZNF182, PNPT1, LACTB2, SMG1, GALK2, TRIM2, MYOG, YEATS4, NR1I3, ABHD5, CACNG7, NIPA2, MMP24, RORA, PEMT, CEP85, LSM4, CCNJ, CCNT1, PQBP1, SAT2, ACKR4, CENPC, POLR1B, CLIP4, SOBP, GOLGA1, SUGP1, SSPN, EVC, ARHGAP17, NPEPPS, SH3BGRL3, UFM1, NAA35, KLC1, JMY, UHRF2, TNNI3, SNU13, MLLT10, SURF2, RFC5, ANXA7, HDAC5, PPARD, MAP4K5, TCF25, RB1, PRDX5, DIDO1, ILKAP, ZFAND3, MAP4K3, APPBP2, SYNGR4, TBC1D12, IGSF11, PLA2G4A, FAM151B, SNX21, USO1, KLHDC4, ZNF175, ZXDC, ZSCAN29, MRPS26, DIS3, FKBP7, CHSY1, AFG1L, NUP98, SENP6, SORBS1, EIF3I, TXLNG, GRAMD4, ALG1, GTF3C3, WASHC4, RNF4, ELF1, WDR55, INO80D, HBQ1, ILDR2, NSDHL, PNRC1, CLEC11A, ADRM1, DNA2, SMARCC2, HHAT, CACNG1, NUCB1, ARHGEF10L, TATDN2, UNC50, MAP1LC3A, LLGL1, MATK, TELO2, SGCE, SLC15A4, SCRN2, ZMYM4, MCM9, TAF2, PNKP, PHF3, UQCR11, PTGES2, UBE3C, ZC3H14, GTF2IRD1, ZNF384, CFP, AGAP3, RETREG3, BARD1, NSUN5, HACL2, NOAZFP, NGLY1, KRT7, SNX13, SLC5A9, ANKRD27, SLA2, KDM4C, CDH26, FOXO3, CERT1, ARFGAP2, FADS1, IFIT5, ACOT8, GARIN5A, PMFBP1, ATP11A, LMNB1, EXOC5, TGOLN2, MRPS2, TPI1, ZFP14, TRAF3, NDUFS7, STUB1, MBTD1, EIF2AK4, ARID1A, C1orf159, DNMT3B, ATG12, CTH, ATG4D, NUMB, FNBP1L, NOL11, GLI2, RRAGC, AQR, SSBP4, PRUNE1, ABITRAM, CNTN1, ZNF414, DOCK11, PIN4, DHX15, TNFAIP6, SLIRP, SUV39H2, FAM193A, IMP4, MEA1, DCAF7, ESYT2, ACTL7B, STARD8, KLF10, PHACTR2, TULP3, ZCCHC2, ARHGDIA, POLA2, DCK, SLC30A5, DYNLRB1, GIPC1, TACC1, EEFSEC, COMMD4, CLIP1, RAP2C, WASF3, TMEM160, REX1BD, MYO5C, RAB2B, TXNDC11, MEGF9, RRP36, THAP3, TPSG1, USP53, DCAF5, SNTG1, KMT2C, BLTP3B, NDST1, KHDC4, SLC25A43, NAA10, NHP2, ZCCHC17, PDZD4, CHMP7, PAG1, FCF1, GRIK5, NT5C3B, SRFBP1, HIKESHI, ANKRD54, PHF5A, GABPA, EIF2B3, MSH6, ISOC2, MISP, FAM76B, GEMIN7, EDA2R, ASAP2, RCOR1, ARID1B, WDR11, KCTD20, NTMT1, PRUNE2, MEGF8, EDF1, FAT1, LSM7, CCDC146, MALSU1, EEF2KMT, UPRT, PRDM4, GPR75, NCLN, BRAT1, RECQL, KDELR3, ATOSB, BORA, GHRL, TAF1, STRN, ECT2, ZNF280D, PIH1D1, TOB1, VHL, NKTR, SNRPC, ZMAT2, NUP160, EFTUD2, TMEM87B, NIN, TIMM50, ADAP1, NAV1, RABEPK, MOV10L1, TNKS2, CD46, PLSCR4, NUP54, EED, LIPA, BTN2A1, CPT1A, NOPCHAP1, CDK2AP1, VPS4A, MINK1, ATP5MJ, LAMP2, KDM3B, RAB11FIP2, NIFK, GAPDHS, NIPSNAP3A, PTOV1, RTCB, RRP15, ARSA, AKAP10, SLC4A4, LARP1B, CASK, TMEM267, BOD1L1, F12, NEK9, THYN1, SIRT6, CLK1, ANKRD26, PTPN18, UAP1, NUF2, ZCCHC8, G6PC3, EEA1, LYST, WDR24, LNPEP, SLC19A2, SLC27A1, PBX4, PHC1, MRPS12, FKBP14, DSE, ERP44, ELP3, NEDD8, RAB21, ZNF263, USP25, UTS2, ABCC11, VILL, APH1B, GNAZ, FBXO30, ESS2, WRAP53, TSPAN3, PLOD2, GPATCH11, NONO, SIL1, DPY19L4, HCFC2, PFDN2, MED1, EXOSC5, SLC39A5, DBR1, STX7, ARFRP1, CUEDC2, DELE1, PRMT1, DHX35, DHDDS, DDX46, OTUD5, TBC1D5, TIMM17B, ZC3H11A, DNAJC11, IGDCC4, CPNE8, TAF5, UPK3A, ZNF614, PPIL4, KLF9, CALCRL, ARID5B, FANCI, OGG1, C1orf35, MCM8, CHMP2B, ZFP36, NCOA1, AP2S1, TMEM97, ARMC6, LRRC59, USP37, TXN, TEX29, GOSR1, PIGU, ATXN3, FBXW9, RFXAP, COPZ1, COX5B, NUDC, UQCRC1, PRELID3A, TWSG1, VCAN, PIP5K1A, SOD1, TTC33, WFDC1, RXYLT1, XPO4, FBXL4, KLHL24, SEC22C, SH3GLB1, LRIG1, ELOVL5, FLOT1, ARMC5, ACVR1, CNGA4, ZCCHC9, PYROXD1, FAAH, RAD23B, CAPN3, SPRTN, UROD, NDUFA8, CDK11A, ZFC3H1, OS9, TBCD, GPN3, ZNF821, NSL1, SNX9, INTS13, PNPLA8, WRNIP1, ALKBH7, LRP6, APOOL, SNX25, PLAGL1, RBM22, PRKAR2A, LONRF1, RANBP2, NME3, MRPL39, EXOSC7, MIGA2, ANAPC15, ZC3H7A, SAXO6, RPUSD1, ACKR2, NCOA3, SPG11, AGBL3, COMMD10, C1GALT1, DHX29, SBF2, KRR1, CDC5L, RPGR, KHK, MOSPD2, PRKAA1, HPS5, FBXO38, BLTP3A, TM9SF3, PDE10A, ATAD2B, FAM168A, HABP4, GALNT7, SUPT20H, UBA6, PCDHB5, PHRF1, RSBN1, CD6, KRIT1, ASXL2, PCNA, TIMCC, METTL14, WDR13, ZDHHC7, DOCK7, SULT2B1, UEVLD, PLA2G2D, TBC1D8B, MATN4, SOS1, SMCHD1, BMAL1, SEC23IP, DOCK9, DDX59, BRD8, PCDHB2, MKLN1, ITCH, SLC35F5, BMP8B, LAMA3, TWF1, HRH3, GTF3C5, PROX2, HCFC1R1, SMNDC1, FSAF1, BUB3, ERRFI1, ZC2HC1C, CAPRIN1, COG3, SFTPD, HERC4, KATNIP, NDUFB9, TUT4, TUT7, NARF, KATNBL1, RBM41, PARK7, FBXL12, NT5C2, FKBP8, EEF2K, RAF1, USP16, CSGALNACT1, VAX2, DNMT1, INSIG2, UBR4, PDCL, CFAP418, GAMT, SETD9, ALG2
Column: 41598_2020_65916_MOESM8_ESM.xlsx-Blue-Unnamed_1
Caption: (GS) for CTE_CTE/AD_AD, module membership (MM), and p-values of all modules in Supplementary Table **S7**  Supplementary Table 7

Paper: PMC7264177 (part 2 of 3)
